Paper: PMC7197864
Source: Rummagene, which extracts columns of genes from supplementary tables. Genes are given as human symbols even where the study used another organism, and not in the table's order.

Column: pcbi.1007765.s009.xlsx-compound_Database-CChainLength
Caption: The calculated vectors and the odor blend classifications are available in the supplemental materials (**S1 Dataset**)  Odor data.This dataset contains an .xlsx file where each sheet can be copied to an individual .csv file to recreate the presented CWB-analysis. It has the CWB-vectors for Brg, Crd, Hs, JB, and Lov, the individual files of each odor’s structure, and the main compound database.(XLSX)  Click here for additional data file
Genes (14): CCL1, CCL11, CCL13, CCL14, CCL15, CCL16, CCL18, CCL2, CCL23, CCL3, CCL4, CCL5, CCL7, CCL8
